Paper: PMC10897029
Source: Rummagene, which extracts columns of genes from supplementary tables. Genes are given as human symbols even where the study used another organism, and not in the table's order.

Column: Table1.XLSX-Table_S8_DEGs-GENE
Genes (510): TCP11L1 LARP7 FBXO4 SLC24A2 MAP9 FARP1 SHANK2 GLIPR1 DLK1 ARHGEF5 CLEC4E KLHDC8A TRAF1 HAS2 BACH2 ADGRE2 HOXB8 GABRA4 EPHA5 EPS8L2 NR1H4 PDE6D WDR76 ATF7IP2 PHIP TPH1 LMO7 CES3 PPM1E MTERF4 ESRP1 XYLT1 LOXL2 TRAFD1 HIVEP2 CPEB3 NCAM2 DCLK1 BIRC3 BMAL2 NAIP EHD4 ZSCAN12 RIMBP2 PTGS1 CCDC15 TSPAN12 ACE BACE2 THNSL1 CCNB1 TSPAN32 DSCAM ST3GAL2 SCRG1 RGS5 SP140L ECT2 BAIAP2L2 ZIC1 CATSPERG DNAAF11 FZD1 PLXDC2 PLXDC1 MRPL12 TPD52 OSBPL8 SGK2 IMPACT SEMA3A PAPPA OGN SCN2B CALD1 CMKLR1 COTL1 GALK1 TCTN2 SYK BCLAF1 ARHGAP26 TRPM6 GCNT2 PDE9A IBSP MMP16 SCN11A CDC73 DKK2 EFHC1 CADPS GNAI1 CDT1 DNAI4 CHORDC1 SLC14A1 KRTAP1-3 CD44 ZCWPW1 ANPEP SRD5A3 FGF9 WIPF1 PON2 DLC1 MCOLN3 MS4A6A KCNC2 ZNF460 PDZD2 RAB3B DYNC2LI1 SGPP1 GDF15 GULP1 SPIDR CEP63 TGFB2 FOXL1 INHBA C14orf132 INTS9 MTRF1 MREG NALF1 ASPN SLC6A4 IL12RB1 MMRN2 MMD AK5 SCD5 TEX11 TSGA10 RAB20 ZEB2 SEH1L CP NKTR PITPNM3 RASAL1 RNF125 COL4A4 NRXN3 IGSF6 PANX1 JAM3 ZBTB7C MYL9 TLR7 ADAM22 PIGR MYH7B PFKP CACNG4 CHD1 RASGRP3 QSOX1 FPR3 ADAMTS13 CLEC7A MASP1 SYNJ2 DNAH9 ASRGL1 APOL6 ENPP1 ZNF226 GUCY1A2 KLF8 OR51E2 CDCA3 SMPD3 FGD2 NETO2 GALNS SOCS7 EIF4E CLDN11 FAM135A SLC27A5 AFF3 CCNJ ADCY1 SRSF11 SPATA7 SNX16 ANGPT2 SLC16A7 NEDD9 GNG11 COL3A1 BTC GBP2 RAB32 EVX1 PSAT1 SLC3A1 CFAP44 GATA4 ACSL6 RCAN3 AVPR1A ZNF253 OTULINL KCNJ9 FAR2 GRAMD2B FGL2 PENK CTSS TRPC4 PHLDA1 DMXL1 PYROXD1 TSPAN2 CHST15 TOP6BL DENND2D RAPGEF6 SLC22A5 ATP8B3 LY9 STON1 POLR3G UNC93B1 KIAA1549L ALAS2 PDLIM2 STARD13 RCL1 ARHGEF26 FAM169A SYT13 TMEM144 ITGB2 STAB2 CD53 SPICE1 BCL2L10 SCAMP4 APOB MCTP1 NT5E MMP8 XAF1 FRRS1L EBP IFT56 SPOUT1 NCKAP1L OPRK1 ZNF107 MFSD6 SEC14L3 GALNT7 DGKG PTPN13 ADORA3 MICAL2 DSG3 MLYCD HBEGF CAVIN2 SORBS2 DACH1 IDI1 CPM SOCS3 MECOM ADRB1 FABP1 SLC2A5 PTPRD ZNF117 CPEB1 NR2C1 GLRB ZNF771 PLG PDK1 PRDM16 LAMA1 GPR22 ELAVL2 TRIM5 RIPK4 SERPINE2 CLK3 PLEKHA5 EFNA2 COL1A2 HELLS BBOF1 PYGB CSGALNACT2 APOH ZFHX3 AGPAT4 CASR DEF6 DSC3 TESC ZDHHC13 CHRNA10 H2AC25 BSPRY GASK1B THAP4 FSTL1 GCNT1 TMPRSS6 IGF2BP2 TWSG1 ANGPTL4 ST8SIA4 PXDC1 IQGAP2 EFEMP1 GJA3 ZNF280B ATP8A2 CCNE1 B3GNT2 TEX15 HOXD10 MYBL1 NIN CACNG2 ART4 GSTT1 ADAMTS8 ZBP1 GINS2 NFASC KANK1 AGPAT5 CBARP PVR EMP1 HAL RBM41 STYXL1 C2CD3 ZNF83 SLC67A2 ARHGAP33 DIDO1 SLC19A1 BDNF RBPMS C1orf116 FRMD8 KCNJ3 OSMR DNAH2 KIF14 VGLL3 A1CF KRI1 SSTR1 PRELP PROX1 PIEZO2 CRACDL SV2B SULT1C2 FUBP3 FRZB PCDH7 GRIN2B HRK MRPL41 TAGLN GFAP ZNF668 PRPS2 KANSL1L ZNF197 PDE3A EGLN3 HMGCS2 CADM1 MANEA ZNF562 CYBB SYCP2 DHX35 MIA2 MYEF2 RGCC RAB30 GADD45GIP1 ITPRID2 RPH3AL CR1 ZNF682 BCAT1 ZNF711 RIT1 SLC25A15 HCFC1 GABRD ASPM AICDA THSD4 CYP39A1 GALNT6 THBS1 GNRH1 PBOV1 SYT12 APIP TMOD3 HDAC11 KIF1A PDPN DNAJC12 CEP104 TNC KNG1 NPC1L1 KLF13 FLI1 EPHA7 PNPLA3 RFX3 KCNE1 DISC1 NLGN1 DCAF17 PIK3CG SEZ6L CCDC198 DNALI1 TCF4 NUP62CL SPRR3 GALNT12 MGAT4C PTPRE EIF5A2 PRND CXCL2 PCDHB6 CPLX3 BASP1 ADAM28 PCYT1B CALCRL PLSCR1 ATP9B APOC3 ZNF780B CDH11 ADSS2 ELAVL4 ATG16L1 SAMD9 ASXL3 MAP3K1 CEP295 KRT19 GFRA4 TMEM121 GUCA1B KCNJ16 TM6SF2 SPOCK3 SPCS3 TOR3A COL9A2 JCAD ZNF141 MYCT1 KIF23 RUNDC3B CARHSP1 FOXA1 TMEM70 ERGIC2 CDCP1 HLA-DPB1 VAV3 ZNF518A ODF2 ETV5 TACO1 TBXAS1 ANKRD36 ADCYAP1R1 GMIP CA10 TUBB1 GSDMB CLDN18 CNGB3 DUSP4 RNF32 DAB1 NABP1 GLYAT CCND2 C7 RGS6 GPR132 CCKBR PAX6 DKK3

Column: Table1.XLSX-Table_S8_DEGs-Gene_1
Genes (907): CDC42EP5 ATP6V1B2 ARHGAP30 DENND4B MMGT1 SAT1 PDGFD HSPB1 ASPN LOXL1 RUNX3 EGR2 COXFA4L2 ILK TNFRSF1B TMEM14A CD151 CX3CL1 RGS19 TAP1 FAXDC2 CD24 SAP18 ARHGAP25 SPOCK1 GK PTTG1 FBP1 GIMAP6 ARMCX2 PCDH7 GPSM3 COPRS APOE PPP1R12A MS4A6A ASS1 DNAJB4 HEY2 APOC1 TCEAL2 COL4A1 ZFAND1 GNAI1 PMEPA1 PLD3 AKR1C3 TMEM51 GAS6 RNF146 RAI2 FCGR2B EOGT EFHD1 ARL4C CXCL9 IGFBP2 PRELP SLC25A19 MAPKAPK3 TLR2 GLT1D1 CAPG COMMD9 CLDN12 GLDN GRN RPS6KA1 CXCL2 ACTN4 RAP2C FCER1G MID1 TNS1 TCEAL1 DAPK1 BCL2A1 CCL4 IL1RN MX2 NTF3 CD19 PSMB10 MMP7 BCL11A ITGA1 LMNB1 NR1H3 LGMN SERPINA3 KCNAB1 PPIF CYP4B1 DOCK2 RNASE6 TREM2 LYL1 CFL2 CD3D COXFA4 ATP1B1 TMEM163 HAMP CCL22 ARRB2 NCKAP1L CASQ2 SMAP2 NTS PRRG1 PLA2G2A TPM2 CORO1A FBLN5 RILPL1 PDGFC GZMB PGRMC2 PLSCR4 TM6SF1 CCL20 CD53 SYNM CRIP2 CKMT2 KLF4 SH2B3 UAP1 AKR1A1 ANO1 SUGCT IRF8 TNFRSF11B LAMB2 TGFBR3 LRRC8D PPP1R16B ANKRD46 CD27 RAB23 MYO1F CXCL13 ADH1C TMEM47 MFAP4 RBPMS RRAS FGD3 IL7R SPI1 LAMA2 VNN2 GJA1 CNTN4 SLC25A4 KCTD9 LRCH2 MAFB UGDH GM2A MIMS2 LTBP2 HSPA2 HLA-DPA1 CRIM1 TYK2 CTSG ARHGEF17 GRB2 P2RX4 GADD45A ADAP1 ADM RNF166 LPAR1 AEBP1 CR2 COX7A1 FAM8A1 TMEM71 LGR6 VASN SEMA4D ITGAL MAP1B PALLD CTSH MRGPRF RTN1 MMP9 ITGB7 NAP1L5 TBCK VPS37B PNP CBX7 AIF1 MS4A1 GPX3 C1orf198 CD79A ADIRF WASF3 C1QA TGFB1I1 MS4A7 FILIP1L EXT2 PRR16 SGCE IL10RA SCAMP2 MTMR11 CYB561A3 CLEC4A FOXC1 SLPI TNFSF13B CBX1 CD2 ACP2 DPEP2 EFEMP1 SLC15A3 NKG7 AKTIP PTGIS RASL12 FZD6 KCNN4 SYK GREM1 BMP2K LASP1 EML1 ZFAND2A HLA-DMA UCP2 MAN2B1 CYBRD1 ZNF267 CSTA CTPS1 LAMP3 PROS1 BAZ1A SEMA4A PLEKHO2 IFIT3 GPR65 C1QTNF7 HOXA4 HSPB6 CYTIP ALDH3A2 CD300LF DDX39A ATP2B1 SCO2 NEDD4 CD1C PDZRN4 VAMP8 IL6 CLEC4G PTPN6 PCDH18 FCRLA RBMS3 PFN2 IGFBP5 MARCKS LAT2 AOAH TIMD4 ZC3HAV1 STK38L PLS3 VGLL3 NCF1 TCL1A FAT4 TMEM52B SPATA2L PLCL1 NLGN1 FGF13 LACTB PCOLCE2 TLR1 BANK1 SH3BGRL3 CLU ITK GPC4 NCEH1 MYOCD LSP1 PPIC SOD3 IGFBP3 G0S2 ACP5 CIB1 CNN3 MFSD1 TPST2 SOST GLA TMEM154 SORBS1 PLAU VAT1L HSPB2 NDN GALNT6 AMIGO2 FBXO32 COXFA4L3 LTB ADPGK CEMIP LIMS2 PSAP HMCN1 LTBP1 ANGPTL1 OAS1 TMEM98 FPR1 TEAD3 FCN1 CYP4X1 NRROS ARHGEF18 SGK1 VPREB3 LILRB1 BID CLEC10A SGCB ZNF385A SLC25A12 KLHL6 DRAM2 INSIG2 FCER1A IL13RA2 HILPDA ISG15 STAP1 ADAMDEC1 CLIC4 PBX1 GPRASP1 CCDC107 RHOG IRF1 CD72 RGS18 PARVG IL2RB GAL3ST4 NPY1R SLC25A44 CCR1 ERRFI1 WLS OSTF1 DEF6 PLAUR SMAD7 CTSS SESTD1 ARHGAP10 PTGER2 DUSP10 PDLIM3 HCAR3 LAT SPINT2 ALDH1B1 MYH11 ARHGEF9 CD1D FBXL7 NTRK3 QPCT PPP1R3C NOX4 CDH13 CD300A GLT8D2 PF4 IRF7 LAMA5 SYNC IGFLR1 SNX10 PMAIP1 CD83 SVIL LCK HCK AMPD3 SELENBP1 ITGAX AP1B1 FAT1 SERPING1 SGPL1 TCF7 CRYAB LCP1 ADH1B DAAM2 DUSP2 MAP3K8 DACT3 SLC7A5 TC2N HLA-DMB FPR3 ALOX5AP EFEMP2 CTNNAL1 PRICKLE2 PPL TBC1D10C AOX1 GZMK SDS CALD1 CXCL1 RERG ACADL ALDH6A1 NAGPA LCP2 LMCD1 HS3ST2 FLNC PLEK EMP2 HOXA5 ENPP4 PRKCB CFP CCL5 MEIS2 FAM107B CSF3R LYZ PAM HCLS1 TXNDC12 SERINC1 CYB5R3 RALA CCL2 CD300C ST14 CD14 MT1X CAP2 CD52 ST13 ME2 EPS8 ARMCX1 MXRA7 KCNA5 HTRA1 AGTR1 EMC2 P2RY8 CMTM7 EDEM1 TSPAN2 CXCR4 PTGS2 FXYD1 HLA-DRA GSTM3 COPS2 PRDX6 COL21A1 CLEC4M DYNLT3 FKBP5 TNFRSF17 DENND2D APOD RASGRP1 RWDD4 SERPINA1 OGN ITGB2 CCNB1IP1 KLHDC2 PFKM TMOD1 PARP12 CXCL5 FOXD1 CHI3L1 ID4 STK10 SLAMF8 FIBIN NET1 GPD1L FEZ1 SLC38A6 FBLIM1 GALNT1 PLN APCDD1 TMEM158 KBTBD8 LAMC1 ITGA10 CD33 SLC24A3 CPED1 DEXI PPP1CB SLA CRTAP TAGLN MXRA8 PPP1CA CD48 FCGR3B OXCT1 THUMPD2 ID3 MMP1 TWIST1 WFDC1 SPARCL1 NPR1 COL18A1 RASSF5 DDIT4 PTPRCAP NMI SDC1 ZMPSTE24 EVI2B MPDZ IGFBP7 CA2 PIR FOSB CDO1 CXCL16 CD5L MYL9 CNN1 CCDC6 SMTN RGS5 ZBED8 SLAMF7 TBC1D22A SPRY1 CRLF3 RNF44 SLC16A4 REL PSTPIP1 PVRIG SDC4 PKD2 TES GYG1 CD37 PITPNB GHR MRPL33 TRAF3IP3 EVI2A CXCL3 OSCAR PDE8B ARHGAP4 EPDR1 PPP1R14A LYN IER3 MMP12 ITGAM WFS1 HMOX1 ADAMTS1 DHRS9 ACTC1 IL1R2 CEBPA FDCSP LAPTM5 COTL1 CCR5 RHOH YAP1 LHFPL2 SH3KBP1 IL1B KYNU EXTL2 RCN2 ATP6V0B INPP5A NPTX2 CDCA7L IL2RG MNDA EDIL3 TMC6 CD3E PRUNE2 UBE2J1 ANKRD37 SAMSN1 CCL18 THBS2 PLCD1 ICAM3 CSRP1 MXRA5 MAOA FGR BMPR1A LY9 TIMP4 CLMP ATL1 CD69 BLOC1S2 NCF2 EBF1 MGAT4B AGT RNASE4 LILRA2 TCEAL3 BTK LBH GBP5 OSM MGP FERMT3 UFSP2 TYMP ITGA7 CP C1orf162 GULP1 DUSP4 CSPG4 LILRB2 ITGA5 CHSY3 SGCA KPNA2 IL4I1 LPXN SLC37A2 S1PR4 AQP9 CTSB CTSD HLA-DQA1 SLCO2B1 LAIR1 LRRC32 COL8A1 RASSF2 TSPAN33 HLA-B RBM47 PGRMC1 MYOC AQP1 SMOC2 TCIRG1 LDOC1 KLF15 OMD CCDC3 PTAFR EPSTI1 SELPLG ANKRD35 PILRA MAMDC2 PIK3CG RAB37 MFSD12 ZNF532 SLC31A2 LGALS9 TYROBP PPBP TOMM20 FHL1 ECM2 AIM2 BAMBI SELL CD4 TRIB1 DUSP6 PRDM1 ZFYVE21 OPN3 C5AR1 IGFBP6 PSMB9 METAP1 SNX7 C1S CCL21 SPAG4 CCL8 CD8A C3AR1 GPRC5C PIM2 ADH5 NHERF1 LILRB3 PHGDH HEPH GAPT DCTN6 TWSG1 PLAC8 TREM1 MRAP2 DKK3 ADRA2C LMOD1 HSPA6 NXPH3 NPL NAP1L3 CPVL MAP4 VAV1 ARHGAP9 GMFG REEP1 PCYOX1 RNF149 EFHD2 ARRDC4 SH3BGR NFKBIZ MYH10 PLA2G7 MZB1 DENND1C NFIA F11R LTF CAV2 COL4A2 ZBTB16 DUSP26 TMEM214 MPP1 VLDLR CSRP2 CRLF1 WAS NRIP3 FERMT2 EHD2 TNFAIP3 SLC14A1 LY96 DSTN IGSF6 KMO DDR2 COL6A2 TMEM263 ADAP2 HLA-DQB1 TACC3 KCTD10 KCNMB1 CXCR2 NAGK MGAT4A TCEAL4 FRZB RAB42 SUCLA2 CD84 TTLL7 PLBD1 HCST NKIRAS1 LPP ALDH1A1 NELL2 ATP1A2 MAPK13 CD22 TJP1 SYTL1 HK3 NEXN GPR84 JAG1 CPE PAG1 FLNA MFGE8 CLEC5A P2RY13 CAV1 TNFRSF14 VCL RCC2 BLNK STEAP2 ZNF385D FCGRT C12orf57 CCR7 RCAN2 RAMP1 CSK SORL1 CD86 FRY TBXAS1 MICAL1 SCRG1 SCARA3 CTSL NPNT AOC3 TNFRSF21 CRISPLD1 MICB GPR160 CD247 CFH MN1 MAP3K14 ADAM8 GPR137B STEAP1 GPR183 PLA2G15 NFKBIE PYCARD PIK3AP1 INMT MYD88 THEMIS2 RCSD1 RAC2 GNA15 SGIP1 PRRX1 CXCL8 HSPB7 FABP5 DOCK8 SRPX PIK3CD SP110 ARPC1B HVCN1 EVA1C SLC7A7 MARCO ISG20 SASH3 UPP1 NCF4 MYLK CDC42SE2 OLR1 ASAP2 IPO5 HOXC6 FMOD FMO2 MANSC1 HOXB2 CYBB C16orf54 CSF1R TPM1 FSTL1 SHROOM3 FILIP1 LIPA LY86 FHL5

Column: Table1.XLSX-Table_S9_Met-Gene-network-node1; Table1.XLSX-Table_S9_Met-Gene-network-node1_1
Genes (21): DLG4 CAMK2A GRIN2B CNDP2 ARG1 B2M GRIN1 ALAS2 CDO1 FYN HFE CALR GRIN2A DLG3 IDO1 CD1D HLA-B AADAT KYAT3 DLG1 HLA-A

Column: Table1.XLSX-Table_S9_Met-Gene-network-node2
Genes (14): GRIN1 DLG4 FYN GRIN2B DLG1 HLA-B HFE CD1D CD8A GRIN2A HLA-A CALR DLG3 KYAT3
